Gene lists read by software from the paper's tables and supplementary files (Rummagene). Names were converted to human gene symbols, whatever the organism studied; row order is not kept.

Genes (1338): ADAMTS5, LSM11, ZNF117, SUMO3, ROCK2, ORC4, TIGAR, FAM110C, HECTD4, UBFD1, SREK1, KCNG4, FGFR1, CA8, GALNT7, PHF20, UNC5D, CDK17, OTUD6A, ILDR2, CADM1, ZBTB44, FERMT2, TMEM68, FGFR4, PIAS1, PNISR, DAZAP2, TAB3, PFKFB4, PCDHA8, SCN4B, PPM1H, TLE4, SMPD1, MOCS3, TPM3, RBM6, CCNJ, MYO1C, EPB41L1, DNAI7, ATXN7L3, FBXW7, LATS2, SEMA3A, RAD50, MAP3K13, RTF1, HEPHL1, TRAF3, TECPR2, GNPDA2, BAG4, NFE2L1, SPRTN, GPN1, CCDC18, WNT2B, NOS1, PKDCC, THSD4, ATG13, C1QL3, CLDN12, SEPTIN11, RAB40B, CHRNB2, KIF3B, USP49, PPM1A, GABARAPL1, CD47, DCN, PELI2, KRTAP4-6, KRTAP4-4, OSCP1, VWA8, FHIP2A, C1orf21, OSCAR, ANKS1A, RIMS3, KIF5C, LRP1B, PITPNA, RBM20, ACVR2A, WWP1, RAB35, CPD, N4BP1, CDS2, STX1A, TLR1, POU2AF2, TUBA1A, INSYN2A, CHD2, RNF43, GLCE, ADORA2A, PCDHA12, MINDY2, PEDS1-UBE2V1, PPP2R5C, ZCCHC2, RNF217, IL10RA, KPNA1, CAPZA2, SUSD6, TMEM43, TFCP2L1, PPM1K, TRIM37, NACC2, FCHSD2, ADAMTSL3, ZBTB43, ABCG4, CEP85L, CDC23, PLBD2, LCP1, PLEKHA5, GRK3, KCNIP1, LDLRAD4, TBPL1, KCNQ5, CDV3, SMIM13, HTR4, DIXDC1, TRAM1, SH3BP2, SCAF11, PLEKHA1, SH2D2A, JPH3, IRS1, AHCYL2, ZNF697, B4GALT1, PCNX1, SLC9A6, RAB4B, RYBP, HPCAL4, ARHGAP5, EXT2, PPP2R1B, PIM1, SARM1, AXIN2, SYDE1, CCDC88C, CHUK, WNT3A, CASK, PLXNC1, CCDC85C, ZSCAN31, RPS6KA3, PAPPA, BACE2, BZW1, LGI2, TMEM74B, SINHCAF, SMURF1, INSR, SPRED1, PPM1L, PCMT1, ODAPH, WWC1, RELN, SLC11A2, RNF111, TBC1D16, DYNC1I1, ABCB5, IRAK2, AEBP2, DDX3Y, JARID2, COPS7A, TRANK1, LARGE2, PPP6C, NPAS3, USP38, CNNM2, RAD9A, FSTL4, SOBP, A4GNT, MAP2K3, SENP2, SYPL1, ABCC5, SLIT2, CDC14A, CMTM4, ATXN2, BTN1A1, SCAI, SALL1, EIF4E, IST1, ELMO2, FGF9, LYPLAL1, SMURF2, B3GNT2, SEC14L4, ZNF436, SLC36A1, HS3ST5, SNX29, CYP26B1, GALNT13, FGF18, KBTBD2, DYNC1LI2, ZC3H11A, ATP4B, ELMOD1, RSPO3, PIK3C2A, PNPLA6, FCHSD1, PABIR2, SLC7A2, USP42, SVIP, FAT4, ATG9A, HERC6, TAOK1, RIC1, G2E3, LAMTOR4, NUP50, SAV1, TXNDC17, CRIM1, SRSF11, ZBTB20, SLC35G1, MIB1, BACH2, RTN4, IFT74, MAMLD1, DICER1, ESRRA, NDP, PCDHA3, COBLL1, PTAR1, HOXA10, SEC61A1, KIF5B, UNC13A, RAD23B, KLHL15, SIDT1, UNC80, NAA25, BTRC, RAB11FIP1, CDC27, CLCN5, TARBP1, FAM135A, SLC15A4, DEPDC5, CASZ1, EPHB2, ZBTB34, HAPSTR1, UBE2Q1, NFS1, ZNRF2, EGLN1, TRIM35, SRPK1, ZNF704, HECTD1, FKBP1A, HMBOX1, TBL1XR1, CERT1, CDK8, ARPP19, PIP4K2C, AK9, RAPH1, ZNF609, EOLA1, APP, CCNJL, NFATC3, CD2AP, AGO4, ADAMTS6, RBSN, LRRTM2, GRM1, PRDM4, FURIN, BCL2, FBXO22, SNIP1, IPO7, CHFR, MAP3K3, WNT4, SLC4A7, KIF1C, MOB4, ATF6, RSBN1, DLL4, CDHR1, SRP72, LRRFIP2, MRPS2, ALDH6A1, LRRC27, KMT2A, YOD1, LAMP3, TSPAN5, FNTA, SLC4A8, KLC4, PPT2, ARMCX2, ITGA10, HSPG2, PEX12, C12orf76, RTN3, NAV1, PSKH1, MYT1L, WNK3, TMEM245, TFAP2A, ZNRF3, TBP, TSC22D2, MKNK1, CHD6, LRRN3, POPDC1, KIF1B, GGA3, KLHDC8B, ZFYVE1, NAPEPLD, C5orf63, C1orf226, NMD3, M6PR, NUAK2, MTMR4, PCDHA2, KANK1, RBM12, MTMR3, BORCS6, DCAF7, CPSF7, CFAP45, ATP7A, HIPK3, TPD52L3, CHEK1, GOLGA1, POM121C, MIDEAS, CPSF6, SLC9A8, DESI1, RNF138, ELAC1, CSDE1, SIAH1, DNAJC24, FBXO10, PRR15L, LRP6, SLC13A3, DLL1, SALL4, ADAMTSL1, PCDHA13, MDN1, PAFAH1B1, HAS2, VPS4A, PARP12, FAM91A1, CARD10, NCBP3, MLLT6, CACNA2D4, UMOD, TSC1, IPPK, PHIP, ZNF267, RASSF5, ETFRF1, NRN1, IARS1, CD80, PEAK1, CACNB4, NAPG, CNNM3, KL, MBNL2, LRIG1, ANKUB1, LDLRAD2, GABRA1, CREBL2, FBXO21, CDK5R1, PIP4P1, RUBCNL, ZNF705A, DPY19L4, CMC4, FRY, RAB23, CARNMT1, FNDC3B, AQP11, ABI2, CLCN3, SYT4, RASSF8, PHF21A, FSD1, ENTREP2, SERBP1, HARS2, SIDT2, TOX3, ADGRD1, SESTD1, UHMK1, MFAP5, SLC39A10, TNRC6B, DLEU7, DACH1, ARL2, UBR3, EML6, SNRPB2, HTR2A, DDX3X, ARL3, PIAS2, PID1, LYZL4, SUZ12, ARMC8, LURAP1L, IP6K1, ELK4, CDC42EP2, DCAF17, ESRRG, KARS1, STXBP3, WDTC1, CASR, KCNU1, PRDM11, LATS1, VCL, MCFD2, ZDHHC15, PLXNA2, DENND6A, ZFHX4, MCU, WEE1, PDCD4, SCUBE3, IVNS1ABP, TMCC1, IRF2BP2, ASB7, TRAF6, RAB11FIP2, ZBTB46, AVL9, ANKRD46, MAPRE1, RGS8, PISD, TMEM154, NSG1, CCND1, GPR63, CNIH2, ZDHHC23, CYB561D1, STXBP5, PTPRD, TAF5, PCDHAC1, TM7SF3, PSMD7, PCBP4, CBX2, FAM133B, VAPB, PIK3R1, BCL2L2, TRMT9B, RRAGA, PTPN14, ODAD4, PIP4P2, PIEZO1, SNCG, TARBP2, PDIA6, PRR13, DNAJC5, KCTD1, TMEM221, UBE4B, ARHGEF12, HOXC8, PRKAR2A, ASPNAT, ACTR1A, TCAIM, SLC1A2, SPSB4, HIGD1A, TMC7, OCRL, VAMP1, PARD6B, CYB5B, NOL4L, CDCA4, SGCA, SATB2, ISM2, CPEB3, RBPJ, RETREG2, ZNHIT6, CCNE1, MBTPS2, RAB30, CCDC149, AMMECR1L, PCDHA6, ASNSD1, MNT, AGO1, EN2, MICAL2, SEMA3D, RS1, HSPA1B, UBAC1, ERC2, USP9X, SCN8A, MIGA1, ABTB2, MTAP, PCDH9, RFX3, CSMD1, CCNT1, NECTIN1, SLC2A14, WIPI2, GNAT1, TMEM255A, MGAT4A, UNC5B, SWAP70, BACE1, STK33, PLEKHH1, YIF1B, CDC25A, NEBL, NAA15, IDH3A, MXD3, GRPR, RBM24, AK4, KCNC2, TENM2, TNFSF13B, USP3, PAG1, FDFT1, CARM1, SEMA6D, DCAF8, ZNF362, HMGA2, ESPN, UBN2, SEMA5B, ARIH1, POM121, ISOC1, PPP2R1A, TBC1D9, AP1S2, RFK, UTP25, RPS6KB1, MAP3K9, TRIP11, LRRK1, VSTM2A, UBE3C, CCDC6, TBCK, LRRC7, PABIR1, C2orf72, KIAA1549, SPTLC1, PHACTR2, NOB1, IKBKB, NRARP, FOXK1, UBAP1, NEXMIF, GABRE, WNT7A, CDC37L1, KLHL26, RNF183, CPEB2, PCDHA4, VTI1B, ACSS2, OTUB2, PARVA, DCP1A, YWHAQ, CNTN3, SVEP1, ZBTB33, MEX3C, RDH13, SLC9B2, FCRL2, XDH, ETNK1, SOX6, TUBGCP2, RORA, MYLK, PLXNA4, CCDC28A, AMMECR1, SIPA1L2, LHFPL5, TREM1, BHLHE41, DPP8, ELAC2, IHH, CAAP1, ANOS1, UBQLNL, PANK2, PSMF1, PPM1E, GCC2, CAB39, RECK, PLRG1, G0S2, NUFIP2, SLC16A6, PACRG, LRATD2, PLPP1, PLPP6, ACSL4, LYPLA2, C8orf58, SRPRB, DSEL, CLOCK, PDCD11, IGF2R, SSRP1, BMX, MTMR11, SLC6A4, PLAGL1, RREB1, MMS19, SOS2, NIM1K, FAT3, PTCH1, ARHGAP20, CXCR5, ZDHHC14, HIRA, PTCD3, YWHAH, FRS2, MYADM, SELENOI, PTPRM, PAFAH1B2, CYB561, C11orf24, ACTR2, CUL2, KCNJ11, VSX1, FLCN, ST8SIA3, CDC42SE2, DNAJA2, TXNRD2, GDI2, SLC25A22, SHOC2, OTUD5, SLC13A1, TIPE3, SSTR3, GATAD2A, DCUN1D1, CNOT6L, KCNN4, PTH, YTHDC1, ZNF264, NRBP1, XIRP2, TRPC1, ODF2L, ADSS2, ENAH, SMAD7, DRAM1, SPRYD3, GCNT3, IPO9, FBXO33, ZDHHC16, AJUBA, TFAP2D, DEF8, STRADB, ZNF705D, PLEKHB2, SLC38A4, DENND2C, PDLIM5, MAP3K7, BTAF1, SUCO, CLSPN, MIEF2, ATG14, FAM81A, VEGFA, TTC39A, KCNAB1, RANBP3, SAMD10, RAF1, ZBTB2, PRRC2C, ASTN1, SYNDIG1, SEC24A, CHIC1, AREL1, NR2C2, PSME3, RNF41, COL24A1, YRDC, SNRK, CDK6, CRACR2B, CHAC1, PDIK1L, KLF7, KLHL2, MTFR1L, ACACB, ELP1, SH3GL2, HSPA8, CUX1, CREG1, CNN1, LUZP1, NTRK2, FAM89A, LCOR, TTC1, FRMPD1, PTPRR, GDPD1, ZNF662, ESYT3, REEP1, CCNT2, ANO3, KIF21A, SGK1, ZNF367, MYO5A, ELL2, LGR5, CD40, RGS5, PHKA1, HSPA4L, NISCH, CCND2, RAP2C, CDC42, SLC39A9, SBNO1, RBBP6, ADGRL1, ADNP2, AMOT, SKIL, ARFGAP2, NXPH1, CMPK1, CLUH, SLC2A3, RLIM, DTNA, SLC4A4, CCDC179, LYNX1, CD3E, SKI, RASGEF1B, EPC1, MAPK9, ABHD13, FLT3, OGT, ACVR2B, ANLN, HIPK2, SELENOO, CAMSAP1, CCDC83, MED26, DHRS7, SLC35A4, USP25, SPAG7, COPS7B, LHPP, RET, VAMP8, ATXN1L, GAREM1, SNX16, EFCAB5, ENTPD1, PDZD8, SLC12A2, CAST, OMG, FAM161A, SLC25A37, RNF144B, RAB3IP, LRIG2, LY9, BOLA3, EOLA2, SAMD4A, RARB, C2orf42, SLITRK1, ESS2, USP12, KIF23, CABLES2, CLU, PARM1, MYLK4, CACUL1, ABCF3, ABHD2, QKI, ANKRD13B, ZBTB39, CACNA2D1, IGSF23, FASN, ATXN7L2, MYRIP, ANKRD33B, PLAG1, ARMH4, BCL11B, GFAP, MFN2, TRIM66, SLC35B2, PPM1D, NCS1, PCDHAC2, MAP7, TLK1, ZHX1, GNAI3, MAMSTR, CALU, RASEF, PAGR1, UBL3, SON, CREBRF, RUNDC3B, GHR, COP1, KPNA3, PPIF, PLS1, ZNF548, RNMT, RAPGEFL1, TLL1, TFEC, ATP1B4, EYA4, WBP11, ST7L, ATP5MC3, FAM174B, GRB2, SSU72, LIPE, RHPN2, OOEP, GRM7, POU2F1, PPFIA2, PURA, VSIR, MTHFR, SESN1, PCDHA1, SYDE2, KY, PHF19, MYBL1, IGF1R, AP2B1, UROS, XPR1, PDCD1, TMEM100, PCDHA10, DLGAP1, RAB40A, CCDC81, AKAP12, TMEM143, USP44, ELL, PPP1R11, CSRNP1, USP32, GRB10, RGMA, RPS6KA6, IL17RE, AP5B1, GLS2, MAFK, ARMC1, HMGA1, SETD3, PDE3B, GNAQ, UBE4A, GOLT1B, SRPRA, NLRX1, RUNX1T1, RBMS2, ADCY5, PCDH17, EPB41L4B, PTPRJ, SPTBN2, ADAMTS3, TMEM33, NEDD9, CYP2S1, LMAN2L, ZNF449, MIPOL1, ZFHX3, NSMF, ANK2, SF3B3, TMEM138, ENTREP3, SLC30A8, GLUD1, GEN1, MAP3K4, LMTK1, HSPE1-MOB4, MLYCD, PAFAH2, FGF7, MAP2K1, TMEM135, STXBP1, AFF4, PCDHA5, ZNF691, RIMKLB, VMA12, CXCR3, CD28, ZNF275, TMPRSS15, NFRKB, FBXL20, KCNK10, CNTNAP1, EMC4, NHLRC2, KCNMA1, PLPP3, RAB3D, LRP2, SSR1, LHX3, PSAT1, ASH1L, YAP1, NOTCH2, CWC15, APLN, CRKL, EYA1, AKT3, NUCKS1, PRTG, POLR3F, CLCN4, WASL, VEGFD, TXN2, TGIF2, PDK3, TMEM183A, CPNE1, PAQR3, PRR11, C11orf68, VPS33B, CEP55, MYB, MASP1, CACNA1E, XPO7, SCOC, OTX1, GNA12, MOB3B, DEPTOR, ATG4B, RIF1, TMEM268, MRAS, SLC20A2, CC2D1B, IL7R, BRK1, PPP6R3, CHORDC1, PEX13, NHSL1, TPM2, PRKAA1, CHPT1, ATXN7L3B, TATDN3, PDPR, RELT, HELZ, CCND3, DMPK, TMEM178B, ZC2HC1A, DNAJA1, NECAP1, GPATCH8, TTC14, KRTAP11-1, KIF5A, TRIM36, MYEF2, MEOX2, GSTCD, SLITRK6, RICTOR, CYB561A3, BCAP29, COL12A1, UBE2V1, DNAJC16, AMER1, ISLR, TEX19, ABL2, TTPAL, HOXA3, MTCL2, GLRX, TTL, DENND1B, ACOX1, DEDD, ANKRD11, BDNF, CBX6, SYNRG, LITAF, C15orf40, TVP23C, KCTD8, MKX, DYRK1B, PTPN3, RAB9B, SEH1L, TMEM121B, ARHGAP32, SLC22A17, EPHA1, THUMPD1, RPRD1B, HPSE2, SIK1, FGF2, ONECUT2, LHFPL4, STOX2, TNIK, PGM2L1, SNRNP48, ADAP1, SCN2A, MYLK3, ZNF699, RAB10, FOSL1, MCRIP1, ZNF177, TFPI2, ENTPD7, RNF10, ITPR1, PXMP4, LAMC1, MMD, GRAMD2B, UBE2J1, PTPN4, SALL3, TPRG1L, GOLGA4, DRD1, ZC3H13, PLSCR4, PCDHA7, MAP3K21, PSMA5, DENND4A, CAPRIN1, RNF125, EFNB2, PRKG1, PIGB, PPP1R2, ESRP1, CLDN2, DCLK1, EPHA7, E2F3, UBE2B, TCIM, USP31, E2F7, ELAVL4, ZNF622, ZDHHC21, NRP2, EXOC3L2, TP53INP1, USP14, SENP5, PAM, RAB40AL, BTG2, RAB9A, KCNJ2, METTL8, EDA, DNAJB4, ZSWIM3, KLHL18, NF1, ASB1, MYO5B, CBFA2T3, ZNF559-ZNF177, TRABD2B, SLC6A11, PEX5, MOV10, TIMM10B, DMTF1, ALDH1A3, ZMAT3, WAPL, PWWP2B, SYNJ1, MAN2A2, PMM1, RNF213, EIF3A, TSPYL2, GABRP, SYT3, ZNF423, ADAM10, OTUD4, ANKIB1, ATP13A3, WSB1, RBMS1, COMT, NSD2, BTF3, ZCCHC3, TACC1, TTC38, AHNAK2, SOCS6, PDK4, SPRY4, PCDHA11, P3H2, BMPR1A, SNTB2, SEL1L3, KLC1, ZBTB10, ZMYM2, SGPL1, PPIL4, DOLPP1, EZH1, ERLIN2, ARRDC4, BNIP5, SIRT4, DEPDC4, NSMCE3, TUBA4A, TGFBR3, BCL7A, PANK1, GLYATL3, PCDHA9, DENR, ARHGAP12, CBX4, GATAD2B, GHSR, SLC24A3, ZBTB7A, NF2, USP15, FZD6, ARHGDIA, ADRB2, ATXN7L1, ANXA11, BTLA, KDSR, AMOTL1, MAPK8, EXTL3, FRYL, TASP1, BPIFA1, ZER1, GORASP1, BCL9L
Column: mmc2.xlsx-Sheet1-Gene_Symbol
Caption: Multimedia component 2

Genes (1498): NMNAT2, A1CF, PRR11, LMTK1, ZNF629, HPCAL4, SUPT16H, PDK3, POLE4, CASK, NBEAL1, SNAP25, AVEN, FNDC3B, MKNK1, TMC7, ROR1, ATP1B4, RAB4B, LIX1L, MAPK8, LRRK1, NPAS3, PDCD4, ROCK2, CAPN6, SERBP1, XPR1, TSPAN5, STARD9, FKRP, MYT1L, INPP5J, WDR82, NFRKB, UBE2K, GPR153, EYA4, PTGR3, KIAA1328, ZNRF3, PIEZO1, MLLT6, STRBP, FBXO27, UBN2, MED26, WNK3, SLC9A8, LAMTOR3, SPRED1, WEE1, AIFM1, ZBTB9, TXN2, TMCC1, CHD7, BACE1, HOXC11, ZHX1, PAM, EIF3A, SOS2, DCP1A, CMC1, MAP2K3, EBI3, MACC1, ISOC1, CHD6, VWC2L, C11orf24, BZW1, LURAP1, RASSF8, FYRD1, CTIF, SEC24A, PRKCD, SMYD5, GORASP2, PCDHA12, ZNF449, CLASP1, EZH1, KPNA3, RBM23, NXPE3, STOX2, PTPRM, DGCR2, MYO1C, TMEM248, CDK12, KATNAL1, ZCCHC2, DEPTOR, ENTPD5, TXNIP, YOD1, RANBP3, BPIFA1, ESRP2, PLD1, CBX5, ZCCHC3, KBTBD2, SLC2A13, FAF1, LARGE2, IGF1, EDA, CRACR2B, FBXL20, RAPGEF2, SVEP1, SH2D2A, MICOS10, CASKIN1, GAS2L3, EIF5A2, UBAP1, CDC6, KIF21A, ZNF532, NKD1, ESF1, TLCD2, HNRNPA1, PPM1K, KLC2, TSPYL2, RUNX1T1, RUNX1, GSKIP, MOB4, TLL1, NHERF2, GHR, FNIP2, CRKL, EXTL3, ZER1, NFATC2, SLITRK6, CLOCK, LRP1B, IL10RA, AHCYL2, MIDEAS, PLRG1, CYGB, GRAMD2A, ZNF704, MAP1A, ZBTB43, RAB35, SORT1, MKX, TGFBR3, RTN4, CYB5R4, HMGCR, KCNC2, BCL7A, KCTD8, RORA, B3GALT1, DSEL, FERMT2, DAB1, B4GALT1, IRS1, WBP11, EED, TNRC6B, TVP23B, SLC9A6, RFLNB, MPHOSPH9, DRC5, PIAS2, ZNF275, CIAPIN1, DDX54, VMA21, KLHL15, BTAF1, BCL9L, RSPO3, PPIF, TM7SF3, KLHDC8B, LATS2, NUFIP2, DLL4, CNNM2, RPS6KA6, FBXO21, TMED8, NRP2, ADAP1, FMNL3, LIMS1, SEMA3D, POM121C, FLT3, RAB30, CSRNP1, TNFAIP1, HCN1, ALX4, PPP6R3, GALNT13, QKI, AKAP11, DCAF10, RBMS1, MYBL1, LIN28B, JADE2, ZNF367, CAPRIN1, PDIA6, RNF43, KATNB1, TERT, DCUN1D5, CNIH3, VAMP1, EFNB2, GRAMD2B, IL2RB, HCFC2, ANKRD40, HTR2A, MOSMO, CACNA1E, DYNC1I1, TEAD1, TRMT112, KIF23, RGPD4, B4GALNT3, PRELP, FKBP1A, GPR63, SHROOM3, THUMPD1, TIMELESS, SLC5A3, SALL3, MSH5, EXOC5, ARL3, TLK1, AMIGO1, ZBTB44, EDAR, PTPRR, AGPAT3, EIF2B5, AHNAK2, RTL3, CREBRF, PTPN3, ARHGAP18, PRRC2C, ATG14, MT1A, RAP2C, CHORDC1, PIP4P2, FASTK, GLS2, PRKAR2A, MRAS, COP1, SMURF2, HAS2, FSTL1, PSAT1, RAB9A, CARM1, SLC35A4, ESRRA, HELZ, COL24A1, HPSE2, BCR, RSBN1, SLC39A9, KLHL18, TBPL1, CDC23, CAPZA2, MIGA1, SOX5, SBNO1, STK32A, CLCN5, BHLHE41, NECTIN1, NCKAP1L, TRAF3, OTUD4, ANKRD33B, ZBTB39, ZYX, CAST, LDLRAD4, SYTL2, LUZP1, SOWAHC, SIX6, CD2AP, SNX16, SSTR3, CDC14A, PPIL4, TAF7L, SWAP70, EGLN1, MT2A, ZC2HC1A, PDCD11, ITGA10, TIPIN, ARMCX2, HOXA3, KIF3B, C2orf42, PDZD8, RIC8A, SPRYD3, STX17, HIPK3, SLC7A1, DPY19L4, PPM1H, SEMA5B, PPP1R11, TAF15, MFN2, BACH2, RFFL, CC2D1B, CCDC178, LIN28A, ADAMTS18, RPP14, YRDC, MAP3K21, PAPPA2, SETD1B, ARIH1, NOL4L, IST1, HNRNPA2B1, SEMA3A, PRPH2, C1QL3, ZNF518B, TRIM45, GSTCD, PLEKHA1, WIF1, PRDM4, FZD6, CCNE1, SUCO, MAP7, WDFY2, SGK1, PCM1, CLDN12, RCOR3, TTC14, GLUD1, RAB11FIP5, SNRK, CSDE1, SIAH1, LMAN2, DYNLL2, IGF1R, CSMD1, PI4K2A, EPB41L1, CDK6, MAP3K4, SPSB4, ANLN, C1orf21, NF1, RELN, PAFAH1B2, DEDD, NR2C2, IP6K1, DYNC1LI2, TMEM87B, M6PR, PDPR, CCDC88C, FHIP2A, STXBP1, USP3, ZFYVE27, LPP, LIPE, ZMAT3, MINDY2, FKBP5, CCDC85C, ZNF622, PCDHA2, MGAT4A, NRN1, DLGAP2, FOSL2, PIM1, PTPN4, ARHGAP5, FCHSD2, RIPOR2, GABARAPL1, GSE1, TBL1XR1, FGF18, CHRM3, XPO4, TP53INP1, PPT2, CNOT6L, CTNNBL1, MBD1, TMEM154, PCDH1, ADAMTS3, DNAJC16, CACNA2D1, COLGALT2, PLAGL1, SIT1, ARHGEF39, ELP1, DDX3Y, GPRIN3, DOLPP1, OGT, TUBA1A, PLXNC1, NAA25, FKBP1C, PLA2G15, SRCAP, AVL9, TRIP10, PID1, PITPNM3, MAP3K9, PLXNA1, ABL2, SGMS2, ZNF362, UBE2Q1, PPP1R3F, AMIGO3, PCDHA11, PLSCR4, DPH5, FAM81A, TMEM38A, ZNF423, SHROOM4, ABI2, RICTOR, SKI, SEC31B, PLXNB1, TTL, SCN4B, APC, ACSL4, UHMK1, TFAP2D, HECTD1, STK33, CAMKV, ARHGAP26, AREL1, ADORA2A, SCUBE3, GCC2, TPD52L3, SPATC1, PRKG1, PCMT1, CDC25A, RGP1, EML6, RPRD2, RBBP6, ARRDC4, ALAD, EIF5A, RLIM, PABIR1, POLR3D, STYX, SLC38A7, ESR2, KIAA0586, SLC7A2, LCOR, KREMEN2, CASR, CCND2, UBXN10, APLN, YIPF6, SALL1, ANKS1A, ATP2B2, PTGFR, PLEKHH1, RASSF4, GALNT1, VPS4A, NHLRC2, NFS1, EPC1, XPO7, NUP50, FZD4, CTDSPL, ATF7IP2, RAB40A, VTA1, GNA13, WAPL, CERS1, ZNF397, PGM2L1, P2RY2, CADM1, DPP8, DACH1, FAM91A1, CDV3, HSPA4L, KDSR, YWHAQ, HDGF, SMAD7, SMS, IRF2BPL, YWHAH, LHX4, ADGRL1, AMMECR1, PHLPP2, PANK1, MYB, TMEM250, NCBP3, CRK, MED1, MAP2K6, SESN2, NCS1, PSKH1, GPR174, SOX6, CNN1, RAB3D, SLC25A22, CDX2, PRR15L, EPHA1, DIXDC1, CRISPLD2, HMGXB4, CCNT2, FNTA, POU2F1, DLST, ZFHX4, SPRY3, PNRC2, ESRRG, UNG, ZBTB10, HSPE1-MOB4, TYRO3, MMP24, PCDHA13, NUAK1, NFAM1, ENTPD7, ZNF469, CHAC1, PAPPA, TMEM259, SETD6, TMEM135, PTPRD, BTG2, NEK9, USP31, MOCS1, MEOX2, CLPB, SLC43A1, ZNF436, PAG1, IL1RAPL1, DMTF1, PCDH17, KCNE4, CDK5R1, AMMECR1L, IDH3A, ONECUT2, ZNF831, RFWD3, NUCKS1, JPH1, STAG1, GNA12, UNC80, LRRFIP2, FGF1, PPP2R1A, PCDHA7, DZIP1, SIK1, TEX19, TRPM3, YAP1, HECTD4, NSG1, ADNP2, NLRP1, SYDE2, RAPGEF1, NAPG, CPD, KMT2A, SLC4A8, IPO9, ATXN7L1, BTN1A1, GATA4, TXLNG, PCDHA1, BAG4, PPP2R5C, DNAJC5, GPN1, LRRC58, ELL2, PCDHA8, NXPH1, LRIG1, CCND3, MARCHF5, SIX5, NFATC3, UBE2W, CACNA1I, NDOR1, MAP3K3, FOSL1, RBM24, UBE4A, U2SURP, RUBCNL, TGIF2, JOSD1, FSD1, PPIP5K2, CYB561D1, GOLGA1, ARL2, KIF1B, PLAG1, C11orf68, E2F3, WDTC1, ENAH, WNT7A, ACOX1, PEDS1, GIT1, PURB, SYDE1, PCDHA5, FHDC1, PPM1A, AKIRIN1, CDS2, CHD9, RAB9B, HAPSTR1, KLF7, A4GNT, MYEF2, ITPRIPL2, BAG5, POLR3F, WNT3A, DCUN1D1, AMER1, SRPK1, MT1H, ZHX3, SYNJ1, GTPBP1, SPRING1, EPHA7, IRAK2, PEDS1-UBE2V1, GPATCH8, COBLL1, CIDEB, PPAN-P2RY11, IKBKB, SMURF1, FBXO33, TASP1, GRM7, DLL1, WWP1, SMAD3, SCN3A, XKR4, PHACTR4, AGO1, CLCN4, AP2B1, TSC22D3, RNF111, PNISR, CARD10, ENTREP3, GATAD2A, NPEPPS, CDCA2, PTPRJ, KPNA5, MTMR3, SENP5, DESI1, PUF60, RGMA, GBA2, LAMC1, DCAF5, FGFR1, CLSPN, MAFK, ZC3H6, CSRNP2, CNKSR2, VTI1B, BSDC1, HS3ST3B1, WDR37, RNF152, KANK1, SMAD5, GPSM3, PAX7, SLC15A4, USP15, PDK4, MIB1, MTMR4, PDLIM5, PPFIA3, SLC24A3, TRIM72, ZFHX3, SLC22A17, SALL4, COPS7B, LHFPL4, PHLDA3, SLC20A2, RASEF, ARMC8, RSPO2, SYT3, ANGEL1, TRABD2B, SOCS6, ARPP21, EXOC3L2, WNT10B, CHPT1, CFAP73, ANKRD34A, SLC2A14, WNT4, TMEM170B, VEGFA, NEBL, PHIP, SELENOI, CREBL2, ADAMTS5, IGF2R, ATP6V1B2, NFASC, ISLR, DNAAF9, PCDHA9, MIF4GD, USP12, KIAA0319L, JARID2, VAMP7, ASH1L, SCN2A, PTH, ARMC12, MMAB, ZNF609, GABBR1, SESN1, ACVR2A, RNF213, EPB41L4B, ZBTB46, ATXN7L3B, CYP26B1, RAB10, EEF1AKMT3, NDP, SUSD1, PIM3, RET, AOC1, SLC23A3, CALU, WASL, FGF7, GRB10, SYPL1, TFRC, NCOR2, CPEB3, PBX3, CA8, CUL2, USP6NL, MIPOL1, BMPR1A, MYLK4, MARCHF9, SMIM13, CYLD, AEBP2, TMEM255A, RNF144B, FOXP2, KCNK7, HOXC8, CGNL1, SOCS5, CNTNAP1, MNT, CDC25B, ATP7A, ESRP1, SYS1, RIC1, ARL10, ARMC5, PKDCC, VAMP8, SIPA1L2, SPOCD1, PABIR2, SLC6A11, SPRTN, SRP72, CLDN2, OTX1, TPT1, SRSF10, UBL3, SRSF11, ZNF654, USP44, ENTREP2, NFIC, OTOGL, ADGRL2, PIP4P1, C8orf58, LHPP, KIF1C, COPS2, SCN8A, FAM135A, STRADB, VPS37C, SYNRG, TRIM66, KCNQ5, ASB7, UBR3, ELK4, DCAF7, RIMS3, BICD1, DNAJB4, PHC3, RFX3, AGO3, CBLC, ELMO2, PARD6B, ZNRF2, TENT2, FRYL, MON1B, FAT4, RNF183, AMOT, GPC6, SPTLC1, VAV2, CDK1, ATXN7L2, GDI2, PURA, BTLA, TBC1D19, ACTR1A, BFAR, MAPK1IP1L, PCDHA6, CDK4, GNAQ, PCDHAC1, ARHGAP42, CTDSP2, GAN, BDNF, G0S2, CALM1, UNC5B, BTF3, PAFAH1B1, SPRY4, CMPK1, RMND5B, ARPP19, ADRB2, ERG28, PHF19, RBPJ, PEX5, UBR4, PITPNA, ATP13A3, VEZT, GLCE, CCNYL1, TAOK1, TOMM20, ARHGAP35, IPO7, DDX3X, PLPP1, RNF125, HMBOX1, PHKG2, RSF1, KATNBL1, LONRF3, CBX6, AKAP12, KCNK15, KPNA1, AK4, GMPPB, PHF20, CFAP45, G2E3, PRSS12, IHH, FICD, ELOVL6, KMT2C, PRPF38A, TNIK, WDFY4, NCKAP1, KMT2D, RPL14, ARFGAP2, NUP210, RAB40AL, SHOC2, AP2A1, CSF1, ZBTB16, SUZ12, PSMD7, EMC4, ACVR2B, DCUN1D4, NPY4R, CDCA4, UBQLNL, CBX2, CRAMP1, TCAIM, KDR, DCAF8, PLXNA4, DCTN5, TSPAN9, STK38, IARS1, FURIN, TNFSF13B, ATXN7L3, RNF24, RBM12, ABCF1, SLC10A7, KSR1, SEL1L3, ZNF697, NUP37, TRIM29, SIRT4, PPP6C, GIGYF1, PIP4K2C, CCN4, SLC25A37, ZDHHC14, ITPRIPL1, SUMO3, GADD45G, CD69, CDK17, BTRC, DHTKD1, TMEM74B, RAB11FIP2, PAQR3, BOLA3, BCL11B, LRIG2, ADGRA2, CERT1, UBE2J1, TBC1D9, FRS2, MALSU1, SLC4A7, OXA1L, MT1G, NEK10, ANO3, GNAI3, CD180, ELL, DENND2C, CDC42SE2, PISD, LRRN3, TMEM100, ATXN1L, SCAI, PCDHA3, KCNJ2, PCDHAC2, TADA2B, VWA7, ITGA2, VPS13B, LTBP4, RECK, ERC2, IRF2BP1, NLGN1, ZKSCAN1, TNMD, CD28, SLC4A4, SLC6A4, CTNNBIP1, CEP85L, SSR1, SGIP1, CRTC3, GJA9, SPTBN2, BACE2, MBNL2, WIPI2, PDCD1, ZBTB20, MARCHF4, ABTB2, LRRC15, COL12A1, MAMSTR, TBX18, NUDT5, TLE4, SAMD4A, ARHGAP17, NRBP1, ATG13, DDR1, RETREG3, ZC3H11A, PPFIA2, TRIP11, UCP2, CYB561, DENND6A, LRP6, CHRNE, SKOR1, NOTCH2, EIF4B, TRAK1, ARMH3, ARHGAP20, PDAP1, SNIP1, SRGAP1, TENM2, LMAN2L, CEP55, SLC39A10, EIF4E, BAZ2A, PAX2, FADS6, PIK3C2A, FOXK1, ATF6, GABPA, SLC12A2, SH3BGRL2, LTB, WWC1, USP14, SPOCK3, ETV1, OIP5, SRPRA, POP4, ABCF3, DNAJA2, YTHDC1, MBTPS2, ANKIB1, KIF5C, CCDC28A, CDKN2B, SNX33, PLXNA2, TBP, WNT2B, PEX13, CACUL1, EGLN2, MAP4, COG3, NAV1, PMM1, SEPTIN11, BPTF, CCNQ, APP, MINK1, RGPD8, TRAM1, MYLK, LRP2, TFCP2L1, DIAPH1, N4BP1, PSMA5, MCF2L, KRTAP4-4, PODXL, DIAPH2, TAB3, SEMA6D, RAF1, CNKSR3, SIDT2, RREB1, MAP2K1, RAB37, ROCK1, RNF138, PPM1E, PLEKHA5, RPS6KA3, NAPEPLD, PSME3, TSC22D2, TUBA4A, ING2, ADAMTS13, GDPD5, ETV3, STXBP3, SMPD1, CCND1, FANCB, CLUH, RNF14, CDC42EP2, PPM1D, SLC41A2, ANKRD13B, PI4K2B, PPM1L, FAM171A2, ATXN2, SLC2A3, RAD23B, NOS1, ADCY5, KIAA0513, PPIG, TMEM161B, SNCG, MIGA2, FBXO17, ASPNAT, HEPHL1, VAPB, RUBCN, RGPD6, DENND4A, POU3F2, USP42, TNPO1, KLHL26, LMO7, AKT3, PI4KB, FAM133B, SINHCAF, CDC37L1, DYRK1B, NSF, PIK3R1, E2F7, ZBTB33, TBC1D20, SESTD1, SETD3, FGF9, MTFR1L, PCGF5, HTR4, CINP, KIAA1549, TOGARAM1, SYT10, FBXW7, CXCL10, UQCC1, TCF3, GCNT4, TET3, TMEM87A, RABAC1, UBE2B, CX3CL1, NBR1, FUBP1, KCNC4, PLPP3, EIF3M, LIN7A, MED20, FAM199X, RS1, PCSK5, HSPG2, CHEK1, GRIN1, OMG, AP3M1, DDX19B, STRN, LHX1, SUSD6, FBXO10, PRKAB2, DYRK2, SFXN2, MSL1, RASGEF1B, DRP2, EYA1, BCL2L2, ELMOD1, HIGD1A, PDIK1L, CCNJL, PNPLA6, INSR, GABRE, ACSBG1, PDHB, ETNK1, OCRL, RIMKLB, GOLT1B, C2orf72, PHF21A, NISCH, FRY, CDC27, DICER1, CACNB1, SGSM2, CBFA2T3, WDR47, AMOTL1, FASN, SCOC, SDHAF4, CAMSAP1, PDE3B, PIAS1, PTHLH, LSM11, STXBP5, UNC13A, RORB, CD164, MYADM, TRANK1, LURAP1L, TSC1, ARL5B, CHP1, RASSF5, CHD2, KCNK10, BEST4, CBX4, CAB39, AGO4, NYNRIN, NAA15, SLC36A1, PCDHA4, ACACB, HMGA1, GAREM1, GPN2, CNIH2, IL17RE, ADAMTSL3, SCN1A, TLCD3B, RAB11FIP1, PELI2, MFRP, USP25, ATG9A, AXIN2, ZMYM2, SNX11, PTCH1, ACTR2, PKIA, UBE2V1, EN2, EVI5, SLIT2, KLHDC10, ZNF652, ZSWIM3, HOXA10, NRARP, NFE2L1, BORCS6, PABPC1L, MDN1, PHACTR2, SNX1, SOBP, RETREG2, MN1, FAT3, ERLIN2, CHD5, EDNRA, SKIL, SLITRK1, ZC3H12B, FGF2, SYNDIG1, SEH1L, VAT1, LRCH3, RNF217, MINDY1, ANXA11, KCNN4, RYBP, EMX1, FOXO1, UBE2QL1, CLCN3, ISM2, MOB3B, CPEB2, KHNYN, MTMR11, PAK2, TACC1, SLC35G1, ST8SIA3, LARP1B, MMS19, HMGA2, PAK5, UBE4B, FAM110C, AFF4, TMPPE, ARHGDIA, SREK1, ABCG4, KIF5A, RELT, NPR3, RHOBTB2, SPEN, LITAF, MYO5A, VTI1A, GSK3B, TXNDC17, TMEM121B, RARB, KRAS, TMEM178B, PELP1, IPPK, CCDC6, AQP11, PDCD6IP, CHIC1, SYT4, UBFD1, C15orf61, ALOX12, KCTD1, CD163, JMJD1C, HIPK2, DHDDS, PWWP2B, BRI3BP, PPP2R1B, SPAG7, KPNA4, RBM6, ATP10B, ZBTB34, OS9, PHKA1, PLCD1, KCNAB1, ZBTB37, SH3GL2, GALNT7, RRAGA, USP19, BCL2, PCDHA10, CRIM1, CDK8
Column: mmc5.xlsx-TargetScan7-Target_gene
Caption: Multimedia component 5

Genes (34): GALNT13, CCND3, CHEK1, VEGFA, SIAH1, ARL2, CTNNBIP1, ANLN, SPI1, CCND1, OGT, CCNE1, ITPR1, CDC14A, WEE1, FGF2, BRCA1, FASN, MGAT4A, CDK6, NFIA, HIF1A, CDC25A, PLAG1, FGFR1, KIF23, MAP2K1, PTCH1, MYB, KDR, CDX2, SOCS6, CUL2, ATF6
Column: mmc3.xlsx-Sheet1-Interactor2
Caption: Multimedia component 3

Paper: PMC10716711
